Source: Rummagene, which extracts columns of genes from supplementary tables. Genes are given as human symbols even where the study used another organism, and not in the table's order.

Genes (9): CA9, CD276, CD70, EGFR, FOLH1, MET, MUC1, PSCA, STEAP1
Column: 41419_2024_Article_6734.nxml-Table_1-Tumors

Paper: PMC11126652
